Paper: PMC3865284
Source: Rummagene, which extracts columns of genes from supplementary tables. Genes are given as human symbols even where the study used another organism, and not in the table's order.

Column: pone.0083918.pdf-0-Unnamed_1
Genes (9): GAPDH, IL10, IL13, IL15, IL17F, IL18, IL2, IL3, IL4

Column: pone.0083918.pdf-3-Unnamed_1
Genes (8): IL10, IL13, IL15, IL17F, IL18, IL2, IL3, IL4
